Paper: PMC8817129
Source: Rummagene, which extracts columns of genes from supplementary tables. Genes are given as human symbols even where the study used another organism, and not in the table's order.

Column: JCMM-26-813.nxml--Gene
Caption: ITGB3BP, we investigated genes co‐expressed with ITGB3BP using correlation analysis. As shown in Figure S**2**  Co‐expressed genes with ITGB3BP in gliomaHSPB11PCNAGNG5SNRNP40RPF1YTHDF2MGME1HMGB2AK2RBBP8RIMS1CDYL2TUBRN7SL3ATRNL1RN7SL4PCDR1TMEM56FBXW4HIST3H2BB
Genes (17): RBBP8 AK2 RPF1 RIMS1 TUB PCNA H2BC26 CDYL2 TLCD4 MGME1 GNG5 SNRNP40 IFT25 ATRNL1 FBXW4 YTHDF2 HMGB2
